Paper: PMC11997149 (part 2 of 2)
Gene lists read by software from the paper's tables and supplementary files (Rummagene). Names were converted to human gene symbols, whatever the organism studied; row order is not kept.

Column: 41698_2025_895_MOESM5_ESM.xlsx-Table_S4-Unnamed_1
Genes (326): SQLE, S100A3, ATP6V0B, HSP90AA1, FAM177A1, DUSP5, LGALS3, MYL6, COX5A, IQGAP1, CYLD, THBS1, WDR1, MAP3K2, ARLN, GNA12, CX3CR1, EIF2S2, LACTB, CTSS, RAC2, MDH1, DAPP1, GLO1, INSIG1, TANK, DDIT4, RIT1, S1PR5, CELF2, HES4, NDUFB6, ARPC3, RNASEH2B, MSC, MPEG1, HINT1, VPS29, KTN1, ACP5, RPL31, GALNT1, APBB1IP, MAP7D1, GSTO1, ANP32E, NASP, VAMP5, NENF, ITGAL, GABARAPL2, BCR, ATF5, ANXA1, ARPC4, HNRNPAB, RPL12, ZNF106, C8orf33, CHD2, SUMO2, GNLY, DUSP6, CCT4, GIMAP5, PARK7, HBM, NUCKS1, IL4I1, KRTCAP2, CXXC5, PDIA6, DHFR, PILRA, ALCAM, NAAA, HNRNPF, TMEM176A, PID1, TUBA1A, SERPINB2, PIK3AP1, PDIA3, POLR2E, RPS14, CD300E, NUDT1, SRSF4, CREB5, ATP1B3, HOMER2, UBA52, CENPF, HSP90B1, VKORC1, TSPAN14, RPS11, BRK1, CALM3, CXCL10, PLAUR, SAMSN1, TTC38, SPCS2, ITM2C, NDUFC2, GCA, RAB24, GPBAR1, MRPL52, CDV3, FCN1, TESC, RPL27A, XBP1, SUCLG1, CBX5, FIBP, ISG20, ARHGDIB, HELLS, RPS5, GSTK1, CDK4, LTA4H, DENND1A, MCL1, CNN2, ADA, ENSA, IFITM2, PPP1R14B, CTSC, HK3, TADA3, ADD3, NFE2, FCER1G, ITGA4, PSMB7, CLEC5A, FDPS, SLC7A7, FKBP2, GINS2, SEC11A, EMP1, GPR183, PRDX5, PMF1, PSMA2, KIF22, EEF1A1, STK38L, SERPINB1, ASGR1, IFITM1, RRBP1, TXNDC17, DAZAP2, FGFBP2, RPL29, PSIP1, MYL12B, MTPN, FXYD7, ITGB1BP1, RPLP1, CD302, ADK, CDKN1A, RABGAP1L, NT5DC2, RTF1, B3GNT5, CD36, RPL4, EIF4G2, TNIP2, CLEC10A, CENPW, CENPM, PRSS23, ITGAM, CCNA2, S100A6, FNDC3B, TMSB10, LMNB1, SH3BGRL3, CBX6, CD52, CTSW, REL, APOBEC3B, CBX3, CTDNEP1, ARPC1B, JARID2, CAP1, TNFRSF17, ANPEP, CDC25B, S100A11, BCL2A1, PRELID1, TPP1, SPON2, NDUFB9, STXBP2, SMC2, SLA, PKIB, TYMP, ITGB7, VAMP8, MCM5, MNDA, LRRFIP2, MRPS24, LPXN, DNAJC25, GIMAP4, EIF4A2, NMT1, NUDT21, HMOX1, VMO1, TXNRD1, MEGF9, ERP29, RALA, LHFPL2, ATF4, SNRPE, SLC7A5, PCGF1, SH3BP1, RHOQ, PSMA6, PIN1, BZW1, RNASE6, HSPA5, TCTN3, ITGB1, ITGAV, EZH2, CARD16, DYNLL1, VMP1, LCP1, SNRPF, PGAM1, BIN2, DOCK8, TAGLN2, SKAP2, EAF2, NDUFV2, APOBEC3C, CCZ1, HSPE1, MRPL12, RPL28, ATP13A3, PSMB10, ABHD14A, CD82, RPL32, CYP1B1, DTYMK, PNRC1, AP2S1, FXYD2, SSRP1, TRAF3IP3, CD59, CD47, MT2A, FKBP1A, HLA-DRB5, FLI1, RPS26, ABHD12, DOK2, CORO1B, AKR1C3, PHF19, FAM89B, ENTPD1, PEA15, PTPN18, NFKB1, MS4A7, TCL1A, SP110, CALM1, HMGN3, TIMM44, PHPT1, KIAA0040, PPIH, RCSD1, FXYD5, OSBPL8, SLFN13, GAPDH, SLC11A1, ITM2B, LGALS2, ARPC2, BANF1, GDI2, PRDX1, AFF3, UQCRQ, SUB1, UCP2, PDE4B, TBXAS1, CEBPB, LYPD2, CNPY2, SPHK1, ABLIM1

Column: 41698_2025_895_MOESM13_ESM.xlsx-Table_S12-Supplementary_Data_12_Results_of_protein-wide_Mendelian_randomization_identifiing_proteins_for_GC_risk_in_the_FinnGen_cohort; 41698_2025_895_MOESM18_ESM.xlsx-Table_S17-Supplementary_Data_17_Steiger_results_for_proteome-wide_MR_in_deCODE_in_the_FinnGen_cohort; 41698_2025_895_MOESM20_ESM.xlsx-Table_S19-Unnamed_1; 41698_2025_895_MOESM22_ESM.xlsx-Table_S21-Supplementary_Data_21_pleiotropy_results_for_proteome-wide_MR_in_deCODE_in_the_FinnGen_cohort
Genes (428): TPI1, PFDN5, EVL, SSU72, TESC, SEMA6B, PCYOX1, CTSC, EREG, SULF2, RRM2, CELF2, TXNIP, KIF22, RGS19, NACA, PDXK, RBP7, PARK7, PRDX3, CSF2RA, MRPL52, MAFG, PPIH, PSMA1, RETN, DNAJB6, TYMP, LGALS3, PCNP, CD58, GABARAPL2, HMOX1, ASAH1, CNP, TNFAIP3, SQSTM1, HAVCR2, NME2, CSF3R, PRKCB, RPS10, CFL1, RPS3A, ARF5, NMT1, CAP1, GZMH, CXCL10, MAP2K2, PSMA7, VIM, DNAJB9, ERP29, MSN, SNRPD3, GABARAPL1, HMGN1, YWHAB, GSTK1, GSTO1, VPS29, TNFAIP8, IL1R2, RELB, ALDOA, ATAD2, BCL2A1, RPL12, ARL8B, DDIT4, TIMP4, CD300E, FGR, CCL7, CHCHD10, SLC41A2, UFM1, ANPEP, TNFRSF4, NFKBID, LCP1, NDUFB4, TAX1BP3, ZYX, CCL5, TANK, UBE2C, CCM2, B2M, IL7R, DLK2, PSMB9, SERPINA1, ITGB7, SAT1, CRIP1, CCNB2, ENTPD1, ITM2C, CYTIP, CSK, CAMK1, HMGA1, EIF3J, STMN1, HMGB1, FGL2, CNPY3, TNFAIP6, FCRL1, LRP1, IFNAR1, TNFSF13B, CD79B, FCER2, PSMA5, GZMB, CCL22, KIAA0040, SPHK1, CD37, KLRF1, BIN1, LRRK2, LILRA5, RPS5, IDS, DBI, MYOM2, GDI2, INSIG1, PLBD1, ADAM19, SNRPG, CD163, ITM2B, UBE2L3, CLEC10A, GLRX, IL17RA, S100A9, S100A4, CDC25B, HBB, SUMO2, NDUFV2, S100A11, NDUFB11, LGMN, DUSP4, NAAA, VAMP8, CD48, ITGAL, ARID3A, IL1B, UBE2L6, SPON2, CENPW, PGLS, CD44, TK1, LCK, AKR1C3, JUN, SPOCK2, PLAUR, S100A3, LTA4H, SDF2L1, EEF1D, NCF1, FCN1, HINT2, PSAP, IGFBP7, CEBPB, APLP2, CD300A, SOD2, CBX5, RHOA, YWHAQ, ADK, TPP1, PDCD5, TBCB, PRDX1, WARS1, ARL6IP5, LRRC25, NFKB1, SKIL, HSPA1B, CLIC1, ATP1B3, CD69, CCNA2, ERN1, NME1, PSMA2, LYN, SNX5, DYNLL1, ITGB2, RPS4X, HNRNPC, RALA, TRAT1, S100A10, PGAM1, ASGR1, H2AZ1, COPE, PDIA5, RPS7, BIRC2, GUK1, EZR, CD9, HOPX, PSMB2, MED4, TNFRSF18, AXL, LDHB, TPST2, LAIR1, CALR, ANXA7, CXCL16, PCNA, LILRB4, CD3E, HSP90AB1, CD68, TYMS, PSME2, TLE5, RAC2, AIF1, RBM17, CD59, HSPA5, GMFG, ALDH2, SCIMP, CMPK1, TMED2, CD38, SERF2, SELL, BIRC5, DHFR, CCL2, HNRNPAB, HOMER2, BLVRB, JARID2, TALDO1, ARPC3, NAP1L1, PILRA, BIRC3, SAMHD1, LILRB1, IL2RG, BTG2, FTL, ECM1, HNRNPF, LILRA2, NDUFB8, HINT1, REPIN1, YWHAE, DTYMK, CAPG, SMURF1, C1orf162, ARHGDIA, COX6C, NUDT1, LGALS2, ANXA1, CXCL1, IL10RA, DOK2, NAA10, RPL30, ECH1, CCDC50, CSNK2B, OAS1, TRAF1, RPS19, RRBP1, P4HB, TMPO, GPI, SEC61B, GSTP1, CST3, PLAAT4, DUSP6, ANXA11, TRH, CSF1R, RPS3, LGALS9, OLR1, PRDM1, SDCBP, NCR3, CFD, PHPT1, SYK, HCK, RNASET2, CCL3L1, CARHSP1, SLC3A2, THBS1, RHOB, HK3, SH3BGRL3, CTSS, STK17B, MYC, ARF6, TRAPPC5, LMNB1, DECR1, TBXAS1, NRP2, S100A12, RAB13, DAPP1, CKS1B, TNFSF10, RBM3, RNF149, SERPINB1, ICAM2, OAZ1, FIBP, SERPINF1, GZMA, PSMB3, TARS1, ANXA5, PLEK, GALNT1, ANXA6, GCA, CCT5, ALCAM, LILRB2, MARCKSL1, PSME1, CD247, GNLY, NADK, SOCS3, ACP5, YBX1, CAPN2, ANP32A, PSMA6, KYNU, TIMP1, TGFB1, ANXA2, IMPDH1, NQO2, NCF2, LDHA, EIF4G2, TCL1A, VEGFA, IER3, BID, PPIB, MICOS10, ARPC5, HNRNPD, HNRNPR, GNS, SET, HSP90B1, PMVK, TFPI, GZMM, NMB, VOPP1, SNRPF, CD74, CD36, LILRB3, CTSL, CD14, S100A6, COTL1, SELPLG, UBE2A, CD47, LYZ, TNFRSF17, CNN2, SRGN, GABARAP, FCER1A, RNASE6, IL1RN, ARPC1B, MTHFD2, LSM4, CST7, ENG, CCL3, SMS, FCGR3A, KPNB1, RGS1, GLO1, CLEC12A, CD79A

Column: 41698_2025_895_MOESM13_ESM.xlsx-Table_S12-Unnamed_3; 41698_2025_895_MOESM18_ESM.xlsx-Table_S17-Unnamed_1; 41698_2025_895_MOESM20_ESM.xlsx-Table_S19-Unnamed_2; 41698_2025_895_MOESM22_ESM.xlsx-Table_S21-Unnamed_1
Genes (268): S100A10, CENPW, CCM2, EIF3J, HAVCR2, GZMA, GZMB, CELF2, MAFG, UBE2A, CRIP1, HMGN1, CLIC1, BCL2A1, TRAF1, SPHK1, CD68, PPIB, H2AZ1, S100A6, BTG2, CSF2RA, BIN1, GDI2, TFPI, ASAH1, RETN, HCK, LYN, CD69, GZMH, PSMA5, FGR, IL10RA, PGAM1, TNFSF10, KYNU, ERN1, RBM17, FGL2, NCF2, CMPK1, CCL5, HINT1, ITM2C, HSP90AB1, SH3BGRL3, SKIL, DDIT4, GNB1, SERF2, S100A11, LCK, ARF6, SULF2, CD9, AIF1, CD48, CAMK1, HMGA1, RAC2, PCNP, TNFAIP6, LDHA, SOCS3, CCNB2, EVL, ATAD2, ANXA1, RHOA, ARL6IP5, TCL1A, ITGB2, NMT1, MED4, TK1, RRBP1, PSAP, VPS29, PLAAT4, NAAA, GPI, TANK, SNX5, EEF1D, SET, CNPY3, SAT1, SUMO2, UBE2C, TXNIP, PPIH, KLRF1, HNRNPAB, PARK7, IL2RG, TPP1, IL17RA, OLR1, CD36, S100A12, TIMP1, PRDM1, CSK, PDIA5, ALCAM, TMED2, CD3E, BID, PSME1, P4HB, LAIR1, IFNAR1, SRGN, ITGB7, PSME2, ANXA2, FTL, CNN2, CTSL, YBX1, VOPP1, GSTO1, HK3, NADK, HBB, OAZ1, ASGR1, IL1R2, CD79B, STK17B, FCN1, YWHAQ, PRDX1, LGMN, ECH1, GSTP1, RAB13, CD300E, LSM4, ARF5, NCR3, CBX5, ANXA11, TPST2, COPE, MARCKSL1, CD79A, CSNK2B, RELB, GLO1, CYTIP, PDXK, TBCB, COTL1, NME2, SERPINF1, DUS4L, ITM2B, TLE5, CD38, SPON2, SPOCK2, CCNA2, CAPG, GZMM, ADK, TNFRSF18, NMB, SERPINA1, MYOM2, FIBP, CD59, IGFBP7, TIMP4, DLK2, HINT2, CALR, FCRL1, TNFSF13B, GNS, RHOB, PMVK, DOK2, TNFAIP3, APLP2, VAMP8, GMFG, S100A4, UFM1, YWHAB, THBS1, VEGFA, JUN, IER3, LGALS2, PLEK, BLVRB, DHFR, ACP5, KIAA0040, B2M, ANXA7, TBXAS1, PDCD5, LRRK2, RBM3, PCNA, NRP2, DAPP1, LGALS3, RGS19, AXL, DYNLL1, HNRNPR, OAS1, CSF3R, NQO2, LMNB1, ANPEP, SOD2, NME1, CD47, ERP29, CSF1R, COX6C, NACA, HNRNPD, CFD, PILRA, HNRNPF, IL1B, GSTK1, SNRPD3, ALDH2, TNFRSF17, S100A9, FCER2, S100A3, TGFB1, ENTPD1, ARL8B, TPI1, NCF1, ECM1, PHPT1, CD14, RGS1, SCIMP, CD44, TESC, PFDN5, RALA, AKR1C3, IDS, NAA10, DECR1, CD37, KPNB1, CAP1, KIF22, SSU72, YWHAE, CEBPB, TRH, SERPINB1, TRAT1, CXCL1

Column: 41698_2025_895_MOESM14_ESM.xlsx-Table_S13-Supplementary_Data_13_Results_of_protein-wide_Mendelian_randomization_identifiing_proteins_for_GC_risk_in_the_UKBB; 41698_2025_895_MOESM17_ESM.xlsx-Table_S16-Supplementary_Data_16_Steiger_results_for_proteome-wide_MR_in_deCODE_in_the_UKBB; 41698_2025_895_MOESM19_ESM.xlsx-Table_S18-Unnamed_1; 41698_2025_895_MOESM21_ESM.xlsx-Table_S20-Supplementary_Data_20_pleiotropy_results_for_proteome-wide_MR_in_deCODE_in_the_UKBB
Genes (425): GABARAPL1, ITGAL, RPS3A, COPE, MTHFD2, BIRC3, NMB, GZMB, IL1RN, IGFBP7, CNPY3, YWHAQ, TESC, TALDO1, ITGB2, SPON2, CD38, VPS29, THBS1, CCT5, IL17RA, CST3, PGLS, CD79B, MAFG, LGALS3, BIN1, ARF5, PGAM1, TNFRSF17, CD3E, RALA, REPIN1, STK17B, RAB1B, RGS1, SDF2L1, CD69, SMS, SSU72, PSME1, EIF3J, GSTO1, SOCS3, LGMN, BIRC5, DLK2, MARCKSL1, TK1, PSMB9, ERN1, GNS, PDIA5, TLE5, SNRPF, ITM2B, RPS5, CAPG, MICOS10, RBM3, PLEK, GUK1, JUN, HMGB1, IDS, FGL2, SRGN, PSMB2, LILRB3, EREG, HOPX, RAC2, ALCAM, UBE2L3, RPL12, TYMP, CD63, RPS4X, LDHA, FCRL1, B2M, LILRA2, S100A9, BIRC2, BTG2, GALNT1, HCK, CSF1R, IFNAR1, GLO1, ANXA7, TNFSF13B, LRP1, TNFAIP8, MYOM2, TRAF1, TYMS, CELF2, CCM2, IL7R, ARPC1B, HMGN1, GZMA, PLAAT4, DAPP1, RPS19, TPST2, LRRC25, RAB13, TIMP4, GSTP1, HINT2, BID, RHOB, CTSS, CYTIP, RBM17, CCDC50, ATAD2, HK3, NCF2, FTL, CD163, ANXA1, RPS3, HNRNPF, ANXA6, SCIMP, PPIB, OAS1, DYNLL1, FCER1A, SMURF1, RELB, CTSC, FGR, RRBP1, HNRNPC, GABARAPL2, TMED2, LGALS9, SLC3A2, CLEC12A, ARID3A, HSPA1B, PRDX1, DUSP6, ANXA11, IMPDH1, COTL1, GABARAP, LILRB1, DTYMK, LYN, TFPI, ANXA2, FCN1, PSMB3, SPHK1, HMGA1, CALR, HNRNPR, RHOA, TBXAS1, EVL, NME2, TNFRSF18, NMT1, FIBP, PLBD1, CMPK1, MED4, P4HB, CD247, SNRPD3, YWHAB, CCL7, CRIP1, APLP2, TGFB1, CCNA2, CDC25B, AXL, S100A6, CARHSP1, CAP1, ARF6, SDCBP, BCL2A1, DNAJB9, HSP90AB1, TPP1, IL1B, TRAPPC5, SLC41A2, VIM, IL1R2, LGALS2, TCL1A, S100A10, PDXK, S100A3, JARID2, SOD2, ANPEP, TXNIP, PFDN5, CSNK2B, KYNU, RRM2, TNFRSF4, NAA10, LDHB, SYK, PSMA1, VOPP1, LSM4, NAAA, LILRB4, SERF2, SAMHD1, LYZ, LAIR1, CD14, PRKCB, DUSP4, NQO2, SPOCK2, C1orf162, PSMA7, ZYX, PSME2, TPI1, DHFR, HBB, S100A4, TANK, ECH1, NCR3, ARL6IP5, FCGR3A, PSMA5, ARL8B, AKR1C3, LILRA5, CD36, VEGFA, PHPT1, CXCL16, S100A12, EEF1D, SELL, DBI, RPS7, TAX1BP3, KIF22, LCK, ATP1B3, ADK, CEBPB, ALDH2, VAMP8, ANP32A, HOMER2, STMN1, GNLY, KLRF1, UBE2A, GZMM, SELPLG, HINT1, TRH, CD47, CHCHD10, CD79A, IL2RG, GLRX, TNFAIP3, PMVK, ASAH1, MAP2K2, TMPO, GSTK1, CNP, EZR, NDUFB11, NME1, CFL1, IL10RA, LCP1, CXCL10, YBX1, GCA, ERP29, ITM2C, CCL2, MSN, NAP1L1, CCNB2, LMNB1, PDCD5, SKIL, PPIH, CST7, ENG, TARS1, NRP2, CD58, RETN, TRAT1, CKS1B, DECR1, AIF1, RBP7, ARPC5, NCF1, BLVRB, UBE2J1, LGALS1, CD68, LILRB2, SERPINF1, GMFG, SH3BGRL3, GDI2, CD37, SNX5, GZMH, INSIG1, CSF3R, SULF2, UBE2L6, ASGR1, SERPINB1, CCL3L1, YWHAE, SERPINA1, SEC61B, SQSTM1, ENTPD1, PSMA2, KPNB1, HMOX1, NFKB1, EIF4G2, CLEC10A, CNN2, CD300E, CD9, NACA, CCL22, CLIC1, NDUFB8, IER3, PSMA6, PRDM1, COX6C, LRRK2, UBE2C, HNRNPAB, OLR1, CCL3, CTSL, RNASET2, PLAUR, RNASE6, TNFSF10, LTA4H, ADAM19, CCL5, CD300A, WARS1, MIF, PCNA, CSK, SNRPG, PCYOX1, MRPL52, HAVCR2, HSPA5, SUMO2, SEMA6B, RGS19, KIAA0040, HSP90B1, SET, S100A11, OAZ1, CFD, CSF2RA, CBX5, ECM1, ANXA5, CD59, HNRNPD, FCER2, CAMK1, MYC, ARHGDIA, TNFAIP6, PSAP, DOK2, H2AZ1, SAT1, PILRA, TIMP1, ITGB7, CXCL1, TBCB, ARPC3, UFM1, ACP5, RNF149, NFKBID, RPS10, NUDT1, ICAM2, PCNP, CD48, DDIT4, RPL30, NDUFB4, CENPW, PARK7, CAPN2

Column: 41698_2025_895_MOESM14_ESM.xlsx-Table_S13-Unnamed_1; 41698_2025_895_MOESM17_ESM.xlsx-Table_S16-Unnamed_1; 41698_2025_895_MOESM19_ESM.xlsx-Table_S18-Unnamed_2; 41698_2025_895_MOESM21_ESM.xlsx-Table_S20-Unnamed_1
Genes (267): ERP29, SOCS3, HNRNPF, SET, HNRNPAB, MAFG, SH3BGRL3, BTG2, GSTK1, UBE2A, GZMA, ANPEP, BCL2A1, BID, S100A6, LCK, GZMH, CTSL, TBCB, THBS1, ITM2B, TGFB1, AXL, ALDH2, SSU72, ENTPD1, PARK7, TPST2, CNPY3, SNX5, PLEK, HNRNPR, SERPINB1, CCNA2, CNN2, GZMB, B2M, COTL1, SULF2, FCRL1, CAP1, VAMP8, APLP2, S100A9, CEBPB, PLAAT4, LYN, CD59, PFDN5, PDIA5, UFM1, ARF6, PCNA, ITGB7, SERPINA1, NCF1, IL10RA, IDS, ANXA1, CAMK1, FIBP, FTL, CD63, DOK2, LDHA, MARCKSL1, P4HB, LRRK2, CRIP1, ARL8B, IGFBP7, CBX5, HMGA1, DUS4L, ITGB2, HK3, KLRF1, PILRA, RGS19, CSK, KYNU, PRDX1, VPS29, CCM2, SPOCK2, NMT1, DDIT4, YWHAQ, SNRPD3, PSAP, RAB13, COPE, S100A11, SERPINF1, IL1B, CLIC1, TIMP4, CMPK1, CD37, SUMO2, SAT1, DECR1, AKR1C3, VEGFA, KPNB1, FCN1, EEF1D, ADK, TPP1, SRGN, ARL6IP5, CD38, CSF1R, PRDM1, TRAF1, TESC, YBX1, LGMN, FGR, TNFRSF18, RHOB, TCL1A, NAA10, PPIH, YWHAE, PCNP, SOD2, CD3E, ITM2C, NRP2, DLK2, EIF3J, CALR, LGALS3, PDCD5, CD68, CYTIP, FCER2, ECH1, RALA, RAC2, TRAT1, RGS1, MED4, PDXK, CD300E, TNFAIP6, ECM1, S100A4, LSM4, HCK, CAPG, RETN, UBE2C, ANXA11, HNRNPD, OAS1, RBM3, GZMM, CD14, SKIL, KIAA0040, BIN1, TFPI, TNFRSF17, PSMA5, ALCAM, GNS, TXNIP, EVL, JUN, S100A3, MYOM2, SERF2, BLVRB, TNFAIP3, IFNAR1, NCR3, COX6C, DHFR, LMNB1, IL2RG, CXCL1, FGL2, RBM17, CELF2, S100A10, TIMP1, CD36, ANXA2, TANK, S100A12, H2AZ1, TRH, TLE5, HMGN1, DAPP1, HINT1, TPI1, RHOA, TNFSF13B, CD47, NMB, TK1, LAIR1, LGALS2, RRBP1, CFD, OAZ1, CD79B, PPIB, NACA, PHPT1, OLR1, ASAH1, MIF, GLO1, CSNK2B, DYNLL1, ARF5, RELB, NCF2, HSP90AB1, NAAA, KIF22, TBXAS1, CD69, SPHK1, ERN1, IER3, CENPW, STK17B, GDI2, CD9, CD79A, TNFSF10, NQO2, PSME1, GMFG, TMED2, CCNB2, NME1, PMVK, CSF3R, ATAD2, ACP5, CSF2RA, VOPP1, IL17RA, HAVCR2, PSME2, CCL5, GSTO1, SPON2, ANXA7, NME2, AIF1, HBB, HINT2, ASGR1, RAB1B, IL1R2, SCIMP, CD48, YWHAB, PGAM1, GSTP1

Column: 41698_2025_895_MOESM15_ESM.xlsx-Table_S14-Supplementary_Data_14_Colocalization_results_for_proteome-wide_MR_in_deCODE_in_the_FinnGen_cohort
Genes (105): LDHB, PLAUR, PRDX1, GCA, TESC, ANXA11, SPHK1, S100A12, GLO1, APLP2, ANXA5, S100A6, IFNAR1, CFD, SSU72, DECR1, SELL, LCP1, IL1RN, TPST2, GNLY, IL1R2, PCYOX1, PHPT1, NAAA, LGALS2, CD59, CD68, SELPLG, HAVCR2, PDIA5, ENTPD1, LGMN, EVL, TNFAIP6, FCRL1, CLEC12A, CD36, S100A4, RNASET2, CD163, PDCD5, TNFAIP8, PDXK, CAPN2, HMOX1, PMVK, FCER2, SRGN, VEGFA, LGALS3, ANXA2, SPON2, CD48, RBM17, ECM1, RNASE6, ALCAM, CCL7, CSNK2B, MARCKSL1, TCL1A, AKR1C3, CXCL10, NCF1, PLEK, CD14, ACP5, DLK2, CD58, CTSS, CAPG, FCN1, CST7, CXCL1, IL17RA, TIMP4, GSTP1, HSP90B1, TALDO1, DBI, TNFAIP3, TPP1, LYZ, VIM, GUK1, DTYMK, NRP2, SH3BGRL3, PSAP, CCL22, KYNU, CXCL16, CST3, PILRA, MTHFD2, RETN, NQO2, PGLS, GZMA, ENG, IGFBP7, FCGR3A, GSTO1, FGR

Column: 41698_2025_895_MOESM15_ESM.xlsx-Table_S14-Unnamed_1
Genes (68): FCN1, SSU72, DECR1, TIMP4, VEGFA, ANXA11, ANXA2, S100A4, TPST2, CD36, GLO1, PLEK, HAVCR2, GZMA, CXCL1, CD59, PRDX1, AKR1C3, CFD, NCF1, KYNU, APLP2, NRP2, IFNAR1, TPP1, NAAA, FCRL1, NQO2, TNFAIP6, S100A6, CAPG, PSAP, CD48, SPON2, TCL1A, IL1R2, DLK2, ECM1, CD14, RBM17, PHPT1, ALCAM, LGALS3, MARCKSL1, PDIA5, ACP5, GSTP1, ENTPD1, TESC, IL17RA, PMVK, SPHK1, CD68, IGFBP7, GSTO1, S100A12, PDCD5, SRGN, CSNK2B, RETN, TNFAIP3, FGR, FCER2, EVL, PDXK, LGMN, SH3BGRL3, LGALS2

Column: 41698_2025_895_MOESM16_ESM.xlsx-Table_S15-Supplementary_Data_15_Colocalization_results_for_proteome-wide_MR_in_deCODE_in_the_UKBB
Genes (94): TNFAIP3, TCL1A, IL1RN, GCA, LCP1, ENG, LYZ, SH3BGRL3, GSTO1, IFNAR1, IGFBP7, HAVCR2, VEGFA, S100A4, CFD, PDIA5, NRP2, PGLS, S100A6, CD14, FCER2, PLAUR, CTSS, MARCKSL1, LDHB, TNFAIP6, TNFAIP8, DLK2, TIMP4, CST3, EVL, KYNU, CAPG, CD58, ANXA5, CD68, NCF1, AKR1C3, APLP2, CCL22, PDCD5, CD48, S100A12, LGALS3, SELPLG, CSNK2B, ALCAM, PILRA, FCRL1, PCYOX1, CD163, TPST2, DBI, SSU72, TPP1, VIM, NAAA, CD59, TALDO1, FCGR3A, FGR, RNASET2, CXCL16, IL17RA, GZMA, LGALS2, RETN, CXCL1, RNASE6, CLEC12A, HSP90B1, PRDX1, IL1R2, CAPN2, CST7, NQO2, ACP5, SPON2, SELL, PMVK, CCL7, GNLY, LGMN, ANXA2, ECM1, TESC, CD36, TNFSF13B, PLEK, RBM17, GSTP1, GLO1, GUK1, HMOX1

Column: 41698_2025_895_MOESM16_ESM.xlsx-Table_S15-Unnamed_1
Genes (59): GZMA, NCF1, TPST2, S100A4, LGALS3, RETN, NQO2, TNFAIP6, ECM1, GLO1, NAAA, CFD, CD59, IFNAR1, TPP1, TESC, PDIA5, MARCKSL1, CAPG, CD68, CXCL1, CSNK2B, ALCAM, PRDX1, PMVK, TIMP4, GSTP1, CD48, KYNU, S100A6, GSTO1, APLP2, VEGFA, SPON2, ACP5, TCL1A, PLEK, IL17RA, IGFBP7, FCER2, EVL, LGMN, CD36, SH3BGRL3, DLK2, IL1R2, HAVCR2, AKR1C3, S100A12, SSU72, FCRL1, TNFAIP3, LGALS2, TNFSF13B, FGR, NRP2, PDCD5, ANXA2, RBM17
